Paper: PMC3789601
Source: Rummagene, which extracts columns of genes from supplementary tables. Genes are given as human symbols even where the study used another organism, and not in the table's order.

Column: v1.xml-Table_1-Gene
Genes (8): PTPRS, SLITRK6, SLITRK2, IL1RAPL1, PTPRD, SLITRK3, NTRK3, SLITRK1
